Paper: PMC4677255
Gene lists read by software from the paper's tables and supplementary files (Rummagene). Names were converted to human gene symbols, whatever the organism studied; row order is not kept.

Column: SCI2016-9695827.nxml--Gene
Caption: signalling indicating a deactivation of this pathway during ENS progenitor cell differentiation (Figure 2, **Table 5**)  WntWnt signaling cascadeFZD7LEF1LRP5LRRK2TCF19F7L1WNT5AWNT7BTarget geneARL4CAXIN2CCND1CSRNP1RACGAP1SPRY2SPRY4WISP1Wnt antagonists/inhibitorsAPOEDKK2EDIL3FRZBHIC1JADE1LRP4NARFNEDD4LNKD1NOTUMNOVPRICKLE1TLE3TRIB2Wnt activatorsDAAM2PSRC1TNIKTRAF4
Genes (33): CCN4 EDIL3 WNT5A CSRNP1 SPRY2 ARL4C TNIK RACGAP1 FZD7 DKK2 HIC1 LEF1 NEDD4L TCF19 NARF DAAM2 TRIB2 NOTUM JADE1 AXIN2 WNT7B LRP5 TRAF4 LRRK2 FRZB PSRC1 APOE PRICKLE1 SPRY4 TLE3 LRP4 NKD1 CCND1
